Paper: PMC8422163
Source: Rummagene, which extracts columns of genes from supplementary tables. Genes are given as human symbols even where the study used another organism, and not in the table's order.

Column: main.nxml--Duration
Caption: accuracy was not affected by stimulus duration, despite the large range of durations used (**Table S1**)  Overview of the mean (SD) of % correct over the different durations, for each of the three conditions and for all conditions combinedD1D2D3D4D5D6D7D8D9D10
Genes (6): DIO2, DIO3, CENPX, UBA7, ACKR2, MAB21L3
